Paper: PMC6771803
Gene lists read by software from the paper's tables and supplementary files (Rummagene). Names were converted to human gene symbols, whatever the organism studied; row order is not kept.

Column: JCB-120-18845.nxml--mRNA
Caption: based on the DEmRNAs and DEmiRNAs to test their potential prognostic value. In total, **2**  Validation of selected ceRNAs in GSE17025(P‐value)NR3C1MECP2RECKTMEM55AINPP5ADPYSL2RGMAFBXO30DOLPP1TMEM97
Genes (10): RECK, TMEM97, FBXO30, RGMA, DOLPP1, INPP5A, DPYSL2, NR3C1, PIP4P2, MECP2
